Paper: PMC12047270
Source: Rummagene, which extracts columns of genes from supplementary tables. Genes are given as human symbols even where the study used another organism, and not in the table's order.

Column: Supplemental_Table_S2.xlsx-Table-Variant_details
Genes (10): RFC1, NOP56, REEP1, DMD, DAB1, SPAST, MYOT, PSMA3, TUBA1A, TTN

Column: Supplemental_Table_S7.xlsx-Table-GeneName
Genes (52): PHOX2B, TCF4, AR, CBL, CACNA1A, FXN, DIP2B, LRP12, AFF2, ATXN3, COMP, JPH3, ATXN2, HTT, ZNF713, BEAN1, CNBP, RUNX2, NOP56, TMEM185A, HOXD13, TBP, AFF3, CSTB, STARD7, DAB1, SAMD12, ATXN1, HOXA13, ATN1, NIPA1, NOTCH2NLC, RFC1, ATXN10, ARX, GIPC1, XYLT1, ATXN8, FMR1, RAPGEF2, ATXN7, YEATS2, DMPK, TNRC6A, ZIC2, PPP2R2B, FOXL2, PABPN1, GLS, FRA10AC1, MARCHF6, SOX3
